Gene lists read by software from the paper's tables and supplementary files (Rummagene). Names were converted to human gene symbols, whatever the organism studied; row order is not kept.

Genes (1384): A2ML1, ABCA10, ABCA6, ABCA9, ABCB4, ABCC11, ABCC6, ABCG8, ABHD15, ABHD18, ABI3BP, ABO, ACADL, ACAN, ACAP1, ACER2, ACOX2, ACP5, ACTG2, ACTRT3, ADAD2, ADAM12, ADAM33, ADAMTS14, ADAMTS17, ADAMTS18, ADAMTS19, ADAMTS3, ADAMTS5, ADAMTS7, ADAMTS9, ADAMTSL4, ADAMTSL5, ADAT2, ADCY4, ADGRD1, ADGRF3, ADGRG2, ADGRG6, ADH1B, ADM5, ADRA2B, ADRB2, AFG2A, AGBL3, AGO3, AHR, AHRR, AIM2, AJUBA, AK7, AKAP3, ALDH1L2, ALDOB, ALG10, ALMS1, ALOXE3, ALPK1, ALPK3, ALX3, ALX4, AMDHD1, AMIGO3, AMMECR1, ANGPT1, ANGPT2, ANKAR, ANKEF1, ANKRD18A, ANKRD20A1, ANKRD31, ANKRD36, ANKRD36B, ANKS4B, ANO7, ANPEP, ANTXR2, AOC2, AOC3, AOX1, AP1S3, APLF, APOBEC3A, APOBEC3D, APOBEC3F, APOBEC3G, AR, ARHGAP18, ARHGAP28, ARHGAP30, ARHGAP36, ARHGAP6, ARHGEF16, ARHGEF35, ARHGEF39, ARHGEF5, ARID3A, ARID3B, ARL11, ARMC2, ARRDC5, ARSI, ARSJ, ART5, ASAH2, ASB14, ASB5, ASIC4, ASPG, ASXL3, ATAD3C, ATAD5, ATG9B, ATOH8, ATP12A, ATP13A5, ATP23, ATP2A1, ATP4A, ATP7A, ATP8B1, ATP8B3, ATP8B4, AURKA, AVIL, B3GALT5, B4GALNT3, BACH2, BAIAP2L1, BARD1, BCL3, BCL6B, BDKRB2, BEND3, BEND4, BEST3, BHMT, BICDL2, BMAL2, BMF, BNC1, BRCA1, BRIP1, BRWD3, BSPRY, BTBD16, BTBD8, C10orf105, C14orf93, C15orf62, C16orf54, C16orf96, C18orf54, C19orf18, C1QTNF2, C1QTNF5, C1QTNF6, C1QTNF7, C1QTNF9, C1orf162, C1orf53, C20orf203, C4orf46, C5, C5AR1, C7, C9orf43, CA12, CA3, CABP7, CACNA1F, CALHM5, CARD11, CARD14, CARD6, CASP10, CASP4, CASS4, CASZ1, CATSPERG, CAVIN4, CCBE1, CCDC102A, CCDC110, CCDC122, CCDC125, CCDC13, CCDC134, CCDC138, CCDC144A, CCDC148, CCDC150, CCDC158, CCDC169-SOHLH2, CCDC178, CCDC30, CCDC33, CCDC39, CCDC40, CCDC61, CCDC73, CCDC87, CCL8, CCN5, CCNT1, CCRL2, CD109, CD163, CD163L1, CD244, CD247, CD300LG, CD5, CD7, CD93, CDA, CDC20, CDC25A, CDC50B, CDCA7, CDCA8, CDH1, CDHR2, CDK1, CDK6, CDKL4, CDNF, CDON, CEACAM19, CECR2, CEL, CELSR1, CENPA, CENPE, CENPF, CENPK, CENPP, CENPU, CEP128, CEP135, CEP152, CEP162, CES1, CES3, CFAP43, CFAP46, CFAP61, CFAP65, CFAP70, CFAP74, CFAP91, CFD, CFI, CFP, CHEK1, CHODL, CHRDL2, CHRNA5, CHST9, CIITA, CILP2, CIP2A, CKLF-CMTM1, CLCA2, CLCF1, CLCNKB, CLDN1, CLDN22, CLEC17A, CLEC18A, CLEC18C, CLEC2B, CLHC1, CLMP, CLSPN, CMKLR1, CMTR2, CNGB3, CNN2, CNTLN, COL10A1, COL13A1, COL14A1, COL15A1, COL21A1, COL22A1, COL4A3, COL4A4, COL5A1, COL7A1, COL8A1, COL8A2, COLEC11, COX4I2, CP, CPAMD8, CPS1, CPXM1, CPXM2, CRACR2B, CREB3L3, CREB3L4, CRHR2, CRISPLD2, CRPPA, CRX, CSF2RB, CSF3R, CSMD2, CTHRC1, CTRL, CXXC4, CYB5R5, CYP17A1, CYP1A1, CYP20A1, CYP24A1, CYP2B6, CYP39A1, CYP4Z1, CYSLTR1, CYSLTR2, DBF4, DBF4B, DCANP1, DCDC2, DCLK3, DCUN1D3, DDX60L, DENND1C, DENND2C, DENND2D, DEPDC1, DERL3, DES, DFFB, DGKH, DHRS7C, DIAPH3, DIRAS3, DISP1, DKK1, DLL4, DLX2, DLX3, DMBT1, DNA2, DNAAF8, DNAH10, DNAH11, DNAH5, DNAH6, DNAI3, DNAI4, DNAI7, DNAJB7, DNASE1, DNMT3B, DOCK11, DOK2, DOK7, DORIP1, DPEP2, DPP4, DPT, DPY19L2, DRAM1, DRC10, DRC3, DRD4, DRICH1, DSC1, DSC2, DSG1, DSG2, DSG3, DTL, DTWD2, DUOX1, DUSP18, DUSP4, DYNLT5, DYRK3, EBF1, EBF3, EDA2R, EDARADD, EFCAB13, EFCAB5, EFCC1, EFNA4, EGF, EGR2, EHF, ELF4, ELL3, ELMO3, EMCN, EMILIN2, EML5, ENPEP, ENTPD7, EPHA8, EPN3, ERCC4, ERICH5, ERICH6, ERN1, ERVMER34-1, ESR1, ESX1, EVA1A, EVC, EVC2, EVPL, EXD1, EXOC3L1, EXPH5, EYA4, EYS, F2R, F2RL1, F5, FAM110D, FAM111A, FAM124B, FAM156B, FAM20A, FAM227B, FAM53A, FAM90A1, FANCD2, FANCI, FANCM, FAP, FAT2, FAT4, FBN1, FBN3, FBXL22, FBXO24, FBXO40, FBXO48, FBXO5, FBXW10B, FBXW8, FCGBP, FCGR2B, FCGR3B, FERMT1, FEV, FFAR4, FGD2, FGF18, FGFR4, FGL2, FHAD1, FHIP1A, FIBCD1, FIGNL2, FKBP7, FLG, FLVCR1, FLVCR2, FMO2, FMO3, FMO4, FMOD, FNDC3B, FOXF1, FOXL2, FOXM1, FREM1, FREM2, FRK, FSIP1, FUT2, FUT4, FXYD3, FYB2, FZD5, FZD7, GAB3, GABRE, GALNT4, GAN, GAS2, GAS2L2, GBP3, GBP5, GCNT2, GDF6, GDF9, GFI1B, GGN, GHR, GINS3, GINS4, GIPC3, GJC1, GJD3, GLB1L, GLI2, GLIPR1L2, GLIS3, GLYATL2, GLYCTK, GMEB1, GNL3L, GOLGA6A, GOLGA6C, GOLGA6L1, GOLGA6L9, GP6, GPC2, GPC6, GPR132, GPR157, GPR3, GPR35, GPR55, GPR63, GPR65, GPRIN3, GPX8, GRAMD2A, GRAP, GREB1L, GRID2IP, GRTP1, GSDMB, GSDMC, GSG1, GSTCD, GUCY1A2, GXYLT2, GYPE, GZMA, HABP2, HARBI1, HCAR1, HCN4, HCRTR2, HDC, HDX, HEATR4, HEYL, HFM1, HHLA1, HIC1, HIF3A, HK3, HKDC1, HLX, HMCN1, HOGA1, HOXC9, HPSE, HRC, HRNR, HROB, HS3ST3A1, HSD17B13, HSD3B7, HSPB7, HSPG2, HTR1F, HTR4, HYDIN, IDO1, IGF2BP2, IGFN1, IGSF10, IHO1, IKZF1, IKZF2, IL10RA, IL12A, IL13RA2, IL15, IL16, IL20RA, IL2RB, IL2RG, INAVA, INHBE, INMT, INSYN2A, IQCN, IQGAP2, IQGAP3, IQUB, IRAK3, IRF6, IRF7, IRS4, IRX3, ISM1, ITGA10, ITGA11, ITGA2B, ITGA4, ITGAL, ITGB1BP2, ITGB7, ITGBL1, ITIH2, ITPRIPL1, JAML, JPH2, KCNE4, KCNG3, KCNH6, KCNJ5, KCNK6, KCNMB1, KCNQ1, KCNRG, KCNT2, KDELR3, KDM4D, KEL, KIAA0040, KIF11, KIF15, KIF20B, KIF23, KIF25, KIF26A, KIF2C, KIF6, KIRREL1, KIRREL2, KL, KLB, KLF5, KLF8, KLHL1, KLHL10, KLHL14, KLHL33, KLHL34, KLHL38, KLHL41, KLK10, KLLN, KLRK1, KNCN, KNG1, KNTC1, KRT18, KRT81, LAMA1, LAMC2, LANCL3, LCA5L, LCOR, LEFTY1, LGR6, LHFPL1, LHFPL5, LILRA4, LILRB1, LILRB2, LILRB3, LIN28B, LIN9, LIPG, LIPH, LIPT1, LLGL2, LMNB1, LMOD3, LOXL1, LOXL2, LOXL4, LPAR2, LPIN3, LRAT, LRCH3, LRIG3, LRIT2, LRP2, LRP2BP, LRRC38, LRRIQ1, LRRN4CL, LTB4R, LTBP2, LY75, LYPD3, LYZ, M1AP, MALL, MAMDC2, MAP3K15, MAP3K7CL, MAP3K8, MAP7D3, MARCHF3, MASP2, MBNL3, MBOAT1, MCM8, MCMDC2, MCTP2, MEGF6, MEIOC, METTL25, MGARP, MINAR1, MIPOL1, MIS18A, MISP, MKRN3, MME, MMP2, MMP25, MMRN1, MMS22L, MPL, MPZ, MPZL2, MROH6, MS4A14, MS4A4A, MS4A7, MSLN, MSR1, MST1R, MSX2, MTBP, MTCP1, MTTP, MUC12, MUC6, MXRA5, MYBL1, MYCBPAP, MYCL, MYH15, MYH3, MYH7, MYLK2, MYLK3, MYLK4, MYO15A, MYO18B, MYO1F, MYO3B, MYO5C, MYOF, N4BP2, NAA16, NAALADL1, NAALADL2, NABP1, NAIP, NANP, NAPSA, NAT16, NBEAL1, NBEAL2, NCAPG, NCAPH, NCF1, NCF2, NDNF, NEDD4, NEK2, NEK5, NEK8, NEMP2, NEUROD1, NFAM1, NFATC2, NFKBIZ, NHLH1, NHLH2, NHLRC2, NHLRC4, NHS, NHSL2, NIBAN1, NIBAN3, NID2, NKX3-1, NLGN4Y, NLRP3, NMB, NMBR, NMI, NMRK2, NNMT, NOD1, NPAS4, NPHP1, NPHS1, NPR1, NPY2R, NRAP, NRG2, NRG4, NRROS, NUAK2, NUDT13, ODAD2, ODAD4, OGN, OLFML1, OLFML2A, OLFML2B, OMD, ONECUT2, OSCAR, OSMR, OTC, OTOF, OTOGL, OXGR1, OXTR, P2RY2, PABPC4L, PAPPA, PAQR5, PARD6B, PARD6G, PARS2, PARVG, PAX8, PCDH11Y, PCDHB11, PCDHB12, PCDHB16, PCDHB3, PCDHB6, PCDHB7, PCLAF, PCOLCE2, PCSK4, PCTP, PDE10A, PDE11A, PDE3A, PDE5A, PDE6A, PDGFRL, PDIA5, PDPN, PDSS1, PEAK3, PEAR1, PEBP4, PGBD2, PGCKA1, PGPEP1L, PGR, PHETA2, PHEX, PHLDB3, PHOSPHO2, PIGW, PIK3AP1, PIK3CG, PIK3R5, PIK3R6, PIRT, PIWIL4, PJVK, PKN3, PKP1, PKP3, PLA2R1, PLAG1, PLAU, PLAUR, PLCD4, PLEK, PLEKHD1, PLEKHG2, PLEKHG4, PLEKHH2, PLK1, PLK4, PLP2, PMAIP1, PNPLA1, POC1A, PODNL1, POGLUT2, POLA1, POLD1, POLE, POLN, POMC, POMK, POP1, POPDC2, POU2F2, POU6F2, PPP1R3B, PRCD, PRDM1, PRDM12, PRDM5, PRELID2, PRG4, PRICKLE3, PRIM2, PRKG1, PRLHR, PRND, PROB1, PRRG2, PRRG3, PRRG4, PRRX2, PRSS22, PRSS27, PRSS36, PRSS53, PRSS54, PRSS56, PRTG, PSTPIP2, PTCHD3, PTCHD4, PTGDR2, PTGER4, PTGFR, PTGIR, PTGIS, PUS10, PXDN, PXDNL, QRFPR, QRICH2, RAB11FIP1, RAB17, RAB27A, RAD51AP1, RAD51AP2, RAD52, RAD54B, RAD54L, RAG1, RALGPS2, RANBP17, RASGRP4, RASL11A, RASSF10, RBM20, RBM47, RBP3, RBPMS2, RCAN3, RDH10, RECQL4, REL, RELB, REM1, REST, RFESD, RFX2, RGL3, RGL4, RGPD1, RGS1, RGS9BP, RHCE, RHD, RHOV, RIBC1, RIPOR3, RNASEL, RNF122, RNF212, RNF32, RNF43, RNFT1, ROR1, ROR2, RORC, ROS1, RRAD, RREB1, RSPH10B, RSPH4A, RTKN2, RTL9, RTP4, RUBCNL, RUMY4, RUNX1, RUNX2, RUNX3, S100A14, S1PR2, S1PR3, SAMD13, SAMD9, SASS6, SATL1, SAXO2, SCARA5, SCIN, SCML2, SCML4, SCN11A, SCN9A, SCTR, SCUBE3, SDK1, SELL, SEPTIN4, SERINC4, SERPINA1, SERPIND1, SERPINE1, SERPINI2, SFRP4, SFRP5, SFT2D2, SGCZ, SGMS2, SH2D3A, SH2D4A, SH3RF2, SH3TC1, SH3TC2, SHISA2, SHISA3, SHISA8, SIAH3, SIGLEC12, SIGLEC5, SIX4, SIX5, SKA1, SKIDA1, SLAMF7, SLAMF8, SLC11A1, SLC12A1, SLC13A4, SLC14A2, SLC16A10, SLC16A13, SLC16A3, SLC17A8, SLC17A9, SLC1A5, SLC22A3, SLC22A6, SLC24A1, SLC25A21, SLC25A35, SLC25A51, SLC26A1, SLC26A2, SLC26A9, SLC2A10, SLC2A4, SLC2A9, SLC30A10, SLC35G1, SLC37A2, SLC38A4, SLC4A5, SLC51A, SLC52A3, SLC60A2, SLC6A14, SLC6A2, SLC6A20, SLC9A2, SLC9A3, SLC9A7, SLCO5A1, SLFN13, SLITRK6, SMAD6, SMC4, SMIM5, SMOC2, SMTNL2, SMYD1, SNAI2, SNIP1, SNTG2, SNX29, SOCS3, SOX11, SOX17, SOX3, SP140, SP6, SP8, SP9, SPATA18, SPATA31C2, SPATA31H1, SPDYE1, SPDYE3, SPDYE6, SPHK1, SPIN4, SPINT1, SPMIP4, SPTBN5, SRL, SRPK3, SSC4D, ST14, ST20-MTHFS, ST8SIA2, ST8SIA6, STAC, STAC3, STC2, STEAP3, STIL, STK17B, STK26, STON1, STON1-GTF2A1L, STON2, STRA6, STRC, STX11, STXBP4, SUGCT, SULT1C2, SUN3, SUSD2, SV2C, SVEP1, SVIL, SYCP2, SYDE2, SYNE2, SYPL2, SYT10, SYT14, SYTL4, TAF7L, TBC1D19, TBC1D32, TBC1D3C, TBC1D3H, TBX18, TBX3, TBX5, TCAF2, TCF7, TCHH, TDO2, TDRD1, TDRD6, TDRD9, TEAD2, TEAD3, TEAD4, TECTA, TEFM, TEKT1, TENT5A, TEP1, TFCP2L1, TFPI, TG, TGFBI, TGIF1, THBD, THBS1, THSD4, TIGD4, TIGD6, TINAG, TKTL1, TLCD2, TLDC2, TLL1, TLR1, TLR10, TLR2, TLR3, TLR5, TLR6, TLR8, TLX2, TMC2, TMC4, TMCO4, TMEM100, TMEM106A, TMEM131L, TMEM139, TMEM182, TMEM184A, TMEM200A, TMEM215, TMEM236, TMEM253, TMEM26, TMEM37, TMEM40, TMEM71, TMEM86A, TMPRSS5, TMT1B, TNC, TNFAIP6, TNFAIP8, TNFRSF10D, TNFSF13B, TNFSF4, TNFSF8, TNK1, TNNC1, TNNI3, TNNI3K, TOGARAM2, TOR4A, TP73, TPCN2, TPH2, TPSD1, TPTE2, TRAF3IP2, TRARG1, TRDMT1, TRDN, TRIM21, TRIM38, TRIM51, TRIM6, TRIM67, TRMT10A, TRMT13, TRPA1, TRPC3, TRPC4, TRPM6, TRPV3, TSPAN1, TSPAN18, TSPAN2, TSPAN32, TTC21A, TTC38, TTF2, TTLL13, TUBB1, TULP2, TWIST1, TXLNB, TXNRD3, UBN2, UCP3, ULBP2, ULK4, UMODL1, UNC13D, UPP2, USH1C, USP3, USP45, UTP20, UVSSA, VANGL1, VASH2, VAX1, VEGFC, VEPH1, VIPR2, VNN1, VNN2, VSX1, VWA3A, VWA3B, VWCE, WDFY4, WDHD1, WDR62, WDR76, WDR88, WEE1, WNK3, WNK4, WNT4, WNT5A, XKR7, XYLB, YBX2, ZBED6, ZBTB20, ZBTB39, ZBTB42, ZBTB49, ZC3H12D, ZFHX3, ZFP37, ZFP69, ZGRF1, ZIC5, ZKSCAN3, ZMYM1, ZMYND10, ZMYND15, ZNF100, ZNF107, ZNF121, ZNF169, ZNF19, ZNF208, ZNF214, ZNF217, ZNF229, ZNF230, ZNF28, ZNF280C, ZNF283, ZNF284, ZNF285, ZNF300, ZNF366, ZNF367, ZNF432, ZNF442, ZNF460, ZNF469, ZNF474, ZNF486, ZNF491, ZNF519, ZNF528, ZNF530, ZNF546, ZNF549, ZNF551, ZNF552, ZNF564, ZNF571, ZNF572, ZNF573, ZNF586, ZNF587B, ZNF599, ZNF600, ZNF624, ZNF630, ZNF662, ZNF665, ZNF677, ZNF678, ZNF682, ZNF70, ZNF701, ZNF709, ZNF714, ZNF736, ZNF761, ZNF765, ZNF77, ZNF774, ZNF79, ZNF792, ZNF805, ZNF81, ZNF816, ZNF823, ZNF831, ZNF837, ZNF845, ZNF880, ZNF93, ZRANB3, ZSCAN12, ZSCAN16, ZSCAN20, ZSCAN22, ZSCAN23, ZXDA
Column: gb-2014-15-3-r49-S10.xlsx-lev1-Gene
Caption: at a higher level of resolution, all of the expressed genes were divided into **10**  Additional file 10: Table S4hmC, mC, and modC levels on each strand of all individual genes  Click here for file

Genes (1382): A4GALT, AARD, ABCA1, ABCA7, ABCC4, ABCD1, ABI3, ABTB2, ACOT11, ACP7, ACSM5, ACTL6A, ACVR2B, ADAM28, ADAMTS2, ADAMTSL1, ADGRL4, ADRA1A, ADSS1, AEN, AFAP1L1, AFF1, AGAP4, AK8, AKAIN1, AKAP19, AKNA, AKR1C2, AKR7A3, ALDH3B1, ALG10B, ALG6, ALK, ALOX12B, ALOX15B, ALOX5, AMER1, AMIGO2, AMY1B, AMY2A, ANGPTL1, ANKRD23, ANKRD30B, ANKRD55, ANO1, ANXA9, AP4E1, AP5B1, APOBEC3C, APOL4, APOL6, AQP6, AQP9, ARAP3, ARHGAP10, ARHGAP11A, ARHGAP15, ARHGAP42, ARHGAP9, ARHGEF15, ARHGEF19, ARHGEF28, ARHGEF33, ARL13B, ARL5B, ARMC12, ARSD, ARSF, ARSL, ASAH2B, ASB4, ASPRV1, ASTE1, ATAD2B, ATAD3B, ATF1, ATF7IP2, ATG4A, ATP10B, ATP10D, ATP11C, ATP2A3, ATP6V0A2, ATP6V1E2, ATP7B, ATRIP, ATXN7, AUNIP, AURKC, B3GNT5, B9D2, BATF2, BAZ1A, BCHE, BCL10, BCL11B, BCL2L11, BCL2L12, BCO2, BEND7, BEST4, BICRA, BIRC3, BLM, BLNK, BMP2, BMP4, BMP6, BMP8B, BORA, BST1, BTBD17, BTK, BTN2A2, C11orf65, C12orf60, C19orf44, C21orf58, C22orf23, C2orf15, C2orf68, C2orf81, C3AR1, C3orf62, C4orf36, C8orf34, C8orf44-SGK3, C8orf58, C9orf85, CA5B, CACNA1D, CALCRL, CAPN12, CARD10, CARMIL3, CARNMT1, CASP2, CASP7, CASP8AP2, CASQ2, CATSPERZ, CBLB, CCDC102B, CCDC120, CCDC142, CCDC169, CCDC171, CCDC180, CCDC183, CCDC191, CCDC62, CCDC66, CCDC74A, CCDC77, CCDC78, CCDC8, CCDC80, CCDC88B, CCDC88C, CCNB3, CCNE1, CCNJ, CCNP, CCR1, CCSER1, CD160, CD248, CD274, CD38, CD6, CD69, CD79A, CD84, CD86, CD8A, CD8B, CDAN1, CDCA4, CDCA7L, CDH12, CDH23, CDH3, CDHR3, CDIN1, CDK2, CDK3, CDKAL1, CDKN2B, CDRT4, CEMIP, CENPH, CENPL, CEP192, CEP57L1, CEP76, CEP89, CFAP157, CFAP206, CFAP210, CFAP251, CFAP418, CFAP52, CFAP53, CFAP69, CFAP73, CFAP90, CFC1B, CFHR1, CHD1, CHD7, CHEK2, CHRM2, CHRNA10, CHST13, CHST3, CHST5, CHST6, CIDEA, CKMT2, CKS2, CLCA4, CLCN2, CLCN5, CLEC2D, CLEC4A, CLGN, CLMB, CLMN, CLTCL1, CLYBL, CMTM3, CMTM7, CMYA5, CNGB1, CNKSR1, CNMD, CNTF, CNTN5, CNTN6, CNTNAP3, CNTNAP3B, CNTRL, COL12A1, COL1A2, COL23A1, COL24A1, COL25A1, COL27A1, COL4A1, COLQ, CPAP, CPED1, CPVL, CREB5, CRIPTO, CRISPLD1, CSKMT, CSMD3, CSNK1G1, CST9, CTBS, CTNNA3, CTSC, CTSK, CTSS, CTSW, CTU1, CYP11A1, CYP1B1, CYP2C8, CYP2D6, CYP2S1, CYP4F11, CYTH4, DAB1, DACT2, DAW1, DBR1, DCC, DCHS2, DCLRE1C, DDI2, DDX60, DEF6, DEGS2, DENND6A, DHODH, DHRSX, DISC1, DISP3, DKK2, DLEU7, DLX5, DMGDH, DNAAF19, DNAH1, DNAH14, DNAH17, DNAH7, DNAH9, DNAJC25, DND1, DNHD1, DNMBP, DOCK2, DOCK5, DOCK8, DOK1, DONSON, DOT1L, DPF3, DRC1, DRC2, DRD5, DSCC1, DSE, DSP, DTX2, DTX3L, DUSP19, DYNC2H1, EAF2, ECM2, ECT2, EDN1, EEF1AKMT3, EFCAB6, EFHC2, EGR4, ELAC1, ELANE, ELF1, ELK3, EMB, EME1, EMILIN1, EMILIN3, EML4, EML6, EMP1, ENDOU, ENKUR, ENO3, ENOSF1, ENTR1, EPHB4, ERAP2, ERCC6, ERCC6L2, ERI1, ERVV-1, ESYT3, ETFBKMT, ETV4, ETV6, EVA1B, EXO5, EYA1, F13A1, F7, FAAH2, FAAP24, FAH, FAM110C, FAM114A1, FAM163A, FAM178B, FAM184B, FAM241A, FAM76B, FANCC, FAS, FBXO15, FCGR1A, FCGR2A, FCHO2, FDXACB1, FER, FERMT3, FGF5, FHL5, FIGN, FKBP14, FLT4, FMO5, FOSB, FOXC1, FOXP3, FPGT-TNNI3K, FPR1, FRAS1, FRAT1, FREM3, FRMD3, FRMPD1, FTCD, FUT1, FXYD5, FYB1, FYCO1, FZD2, FZD6, FZD9, GABPB2, GABRG3, GALNT12, GALNTL6, GANC, GAS1, GASK1A, GBA3, GBGT1, GCC1, GCK, GCNT1, GDAP2, GDF15, GDPD2, GDPD3, GEM, GEMIN4, GEN1, GGT1, GHRL, GIMAP1, GIMAP2, GIMAP5, GINS2, GJA5, GK5, GLB1L3, GLI3, GLIS1, GLP2R, GLRA2, GLRA3, GLT8D2, GNB3, GNMT, GOLGA6L10, GOLT1A, GPR161, GPR179, GPR180, GPR183, GPR4, GPR75, GRHL1, GRID2, GRIN2B, GRIN2D, GRIP1, GTF2H2, GULP1, GXYLT1, GZMH, HACD4, HAPLN1, HAPLN3, HAUS1, HAUS3, HELZ2, HEMK1, HERC5, HFE, HHAT, HIC2, HK2, HLA-DQA1, HMBOX1, HMSD, HNF1A, HOMEZ, HP, HPGDS, HPN, HSD17B3, HSF2BP, HSPA6, HSPBAP1, HTR1D, HTR1E, HTR2C, HTR7, HYAL1, IBA57, ICAM1, IFIH1, IFNLR1, IFT56, IGDCC3, IGDCC4, IGFBPL1, IGFLR1, IGLL1, IGSF9B, IKBIP, IL12RB1, IL12RB2, IL15RA, IL17RA, IL1B, IL1R1, IL1RAPL1, IL36R, IL4R, IL6, IL6R, INO80D, INSM1, INTS2, INTS6L, INTU, IP6K3, IPMK, IQCJ, IRAK2, IRAK4, ISG20, ISY1-RAB43, ITGA2, ITGA8, ITGA9, ITGAE, ITGAM, ITGB3BP, ITIH4, ITPRIP, ITPRIPL2, JADE3, KATNA1, KAZALD1, KBTBD12, KBTBD8, KCNA3, KCND1, KCNE3, KCNJ2, KCNK13, KCNK18, KCNMB2, KCNMB3, KDM5A, KDM7A, KDR, KIAA0825, KIAA1328, KIAA1958, KIF12, KIF19, KIF26B, KIF27, KIF7, KLHDC1, KLHL15, KLRD1, KLRG1, KRABD1, KRABD2, KREMEN2, KRT31, L3HYPDH, L3MBTL3, LAMA3, LAMC3, LATS2, LCK, LCLAT1, LCN12, LCOR, LCORL, LGR5, LILRA2, LIMD1, LINGO2, LIPC, LMOD1, LNPEP, LNX2, LONRF3, LOXL3, LPAR3, LPCAT2, LRATD2, LRCH2, LRIG2, LRR1, LRRC1, LRRC17, LRRC25, LRRC34, LRRC39, LTBP1, LUM, LY75-CD302, LY96, MAB21L3, MACF1, MAGOHB, MALT1, MAMDC4, MAML2, MAML3, MAMSTR, MAN2A1, MANEA, MAP10, MAP1LC3C, MAP2K6, MAP3K1, MAP3K2, MAP3K6, MAP4K1, MARS2, MARVELD1, MARVELD2, MASTL, MBTD1, MC1R, MCM9, MCUB, MDFI, MDFIC, MDM4, MECOM, MEDAG, MEGF11, MESP2, METAP1D, METTL8, MEX3B, MFAP4, MFNG, MFRP, MGAT4C, MGME1, MID1, MILR1, MIS18BP1, MITF, MLH3, MLKL, MMAA, MMP11, MMP14, MMP16, MNDA, MORC4, MORN3, MORN5, MPEG1, MPHOSPH9, MPO, MPV17L, MR1, MRC1, MRC2, MRE11, MRGPRF, MRGPRX3, MRM1, MROH7, MS4A6A, MSANTD2, MSC, MSH3, MSS51, MSX1, MTFR1, MTMR11, MTRF1, MUC20, MX2, MYC, MYCBP, MYH11, MYO7A, MYOT, MYOZ1, MYT1, MYZAP, NAALAD2, NALF2, NANOS1, NBPF11, NCAPD3, NCBP3, NCF4, NCKAP1L, NEDD1, NEMP1, NEXN, NFKB2, NFXL1, NGFR, NHEJ1, NHSL1, NID1, NIPAL4, NKD1, NLRC3, NLRC5, NLRP1, NME9, NMNAT1, NOL9, NOM1, NOTUM, NPHP3, NPNT, NPPC, NR2C1, NR4A3, NRDE2, NRL, NT5C1A, NTSR1, NUDT17, NUP107, NUP160, NUP210, NUP37, NUP43, NUTM2D, NXT1, NXT2, NYAP2, NYNRIN, OBSCN, OCA2, OCLN, ODAD3, OLFM4, OMA1, OPRK1, OR7D2, ORMDL2, OSGEPL1, OSGIN1, OTOA, OTUB2, OTULIN, OTULINL, OTX1, OVGP1, P2RY1, P2RY11, P2RY14, P2RY6, P3H1, P3H2, P3H4, PABIR3, PADI4, PAG1, PALB2, PALM3, PAN3, PARD3, PARD3B, PARP12, PASK, PATJ, PAWR, PAXIP1, PBLD, PBRM1, PCBD2, PCDH11X, PCDH12, PCDH15, PCDH18, PCDHA2, PCDHA9, PCDHB13, PCDHB2, PCDHB8, PCDHB9, PCED1B, PDE3B, PDE4C, PDGFD, PELI2, PER2, PEX13, PGBD3, PGBD4, PGF, PGGHG, PHACTR2, PHETA1, PHF21B, PHF7, PHLDB2, PI16, PI4K2B, PIEZO2, PIGA, PIGB, PIGM, PIH1D2, PIP5KL1, PKP2, PLA2G4B, PLAC9, PLAGL2, PLCE1, PLCG2, PLCXD2, PLD5, PLEKHA7, PLEKHF1, PLEKHF2, PLIN1, PLIN4, PLIN5, PLK3, PLS1, PLVAP, PM20D2, PNLDC1, PNPLA3, PNPLA5, PODN, POLD3, POLG2, POLH, POLR3G, POPDC1, POU2AF3, PPARGC1B, PPCDC, PPP1R13L, PRDM15, PRICKLE4, PRIM1, PRIMA1, PRMT2IP, PROCA1, PROKR2, PROSER3, PRR11, PRR29, PRRT4, PRSS12, PRSS16, PRTN3, PRX, PSD4, PSTPIP1, PTAFR, PTCD1, PTCH2, PTCHD1, PTGS1, PTPRH, PYGL, PYGO1, PYROXD2, RAB20, RAB33B, RAB39A, RAB40A, RAB42, RAC2, RAD18, RAD51B, RAD54L2, RAPGEF6, RASAL3, RASL12, RBFA, RBL1, RBM15, RBPMS, RC3H1, RDH12, RDH5, REEP4, RELL1, REM2, RESP18, RFPL3, RFX1, RFX3, RGPD2, RGPD3, RGS18, RGS9, RHBDF2, RHO, RHOD, RIGI, RIN3, RIPK2, RMDN2, RMI1, RMI2, RNASE4, RNF150, RNF169, RNF207, RNF213, RNLS, ROPN1B, ROPN1L, RPS6KA6, RRAS2, RRP15, RS1, RSPH14, RSPH3, RSPH9, RTTN, RUMY1, RYR3, S100A4, S100PBP, SALL3, SAMD11, SAMD15, SAMD5, SAMD9L, SAMSN1, SARDH, SASH3, SAXO4, SCARF1, SCUBE1, SCUBE2, SCYL3, SDHAF3, SDK2, SEC24A, SEMA3D, SEMA3E, SEMA3F, SEMA4G, SENP1, SEPSECS, SERPINF2, SETD9, SETDB2, SFMBT1, SFT2D3, SFTPD, SGCA, SGCG, SGK2, SGO2, SH3PXD2B, SHC4, SHE, SHQ1, SIGLEC10, SIM2, SINHCAF, SIRPB1, SKIL, SLA, SLC10A3, SLC16A11, SLC16A4, SLC16A7, SLC16A9, SLC19A3, SLC22A4, SLC22A9, SLC25A15, SLC25A16, SLC25A24, SLC25A34, SLC25A41, SLC25A43, SLC25A48, SLC25A53, SLC26A6, SLC26A8, SLC27A2, SLC2A14, SLC30A4, SLC30A7, SLC35A3, SLC35D1, SLC35F2, SLC35F4, SLC38A11, SLC38A12, SLC38A6, SLC43A1, SLC43A3, SLC47A1, SLC4A11, SLC4A7, SLC67A2, SLC6A13, SLC7A7, SLC8B1, SLC9A4, SLC9B1, SLFN11, SLFN12, SLFN5, SLITRK2, SLX4, SMC5, SMCO4, SMO, SMPD2, SMTN, SNAI1, SNAI3, SNAPC1, SNCAIP, SNRNP48, SNTB1, SOAT1, SOCS2, SOWAHC, SOX1, SOX6, SOX7, SP110, SP140L, SP4, SPACDR, SPAG4, SPAG5, SPATA24, SPATA33, SPATA6, SPATA6L, SPDEF, SPDL1, SPEF2, SPI1, SPICE1, SPIDR, SPMIP5, SPRY1, SPSB4, SPTY2D1, SRBD1, SRFBP1, SRGAP1, SRPX, SSC5D, SSTR3, ST6GALNAC1, STAP2, STARD9, STAT5A, STEAP1B, STIMATE-MUSTN1, STK10, STK3, STK32A, STK32B, STK33, STK38, STYX, SULT1C4, SULT2B1, SUPT3H, SUV39H2, SWSAP1, SWT1, SYCE2, SYCP3, SYDE1, SYK, SYNDIG1L, SYNE3, SYNGR4, SYT16, SYT6, TACC3, TACR2, TAF1A, TAF1B, TAF4, TAF4B, TAF5, TAFA4, TAGAP, TAL1, TANC1, TBC1D26, TBC1D3, TBC1D3B, TBC1D8B, TBX2, TBX6, TC2N, TCEANC, TCF7L1, TCP10L, TCTN2, TDRP, TEDC2, TEKT2, TENM1, TES, TET2, TET3, TEX9, TFAP2E, TFAP4, TFB2M, TGFB3, TGIF2, THAP2, THG1L, THOC6, TICAM2, TIFA, TIGD2, TIGD3, TIGD5, TIMELESS, TIMP4, TIPIN, TLCD1, TLL2, TLR7, TMA16, TMC8, TMEM150A, TMEM168, TMEM204, TMEM218, TMEM232, TMEM255B, TMEM38B, TMEM45A, TMEM51, TMEM52B, TMEM67, TMEM74, TMIGD2, TMTC3, TNFAIP3, TNFRSF10A, TNFRSF11A, TNFRSF18, TNFRSF19, TNFRSF4, TNFRSF6B, TNIP2, TNIP3, TNRC6B, TONSL, TOP3B, TOX3, TP53I3, TP53INP1, TPX2, TRAF1, TRAF3IP3, TRAF5, TRAF6, TRAM2, TRANK1, TRIM22, TRIM34, TRIM45, TRIM48, TRIM5, TRIM54, TRIM58, TRIM59, TRIM66, TRIM7, TRMT44, TRMT9B, TRPC5, TRPC6, TRPS1, TRPV1, TSGA10, TSHZ2, TSKU, TSPAN11, TSSK4, TTC23, TTC39B, TTLL4, TTPA, TUBB6, TUBB8, TUBD1, TUT7, TWIST2, TYMP, TYRP1, TYSND1, UACA, UBE3D, UGGT2, UMPS, UPK2, URB2, USHBP1, USP18, USP28, USP49, USP51, USP53, USP6, UTP25, VAMP8, VANGL2, VAX2, VCAM1, VRK2, VSIG10, VSIG2, WDPCP, WDR27, WDR53, WDR90, WFIKKN1, WNT1, WNT10A, WNT16, WNT2, WNT3, WNT5B, WRN, WWC2, XKR4, XKR9, XPNPEP3, XRN1, ZBBX, ZBED3, ZBED4, ZBED8, ZBTB10, ZBTB25, ZBTB26, ZBTB3, ZBTB34, ZBTB37, ZC2HC1C, ZC3H6, ZCCHC4, ZCCHC8, ZCWPW1, ZCWPW2, ZDHHC15, ZFAND4, ZFAT, ZFHX2, ZFHX4, ZFP92, ZFPM1, ZGLP1, ZIC3, ZIC4, ZKSCAN2, ZKSCAN4, ZKSCAN7, ZKSCAN8, ZMYM5, ZMYND12, ZNF10, ZNF112, ZNF117, ZNF124, ZNF132, ZNF141, ZNF165, ZNF177, ZNF182, ZNF2, ZNF20, ZNF200, ZNF202, ZNF221, ZNF225, ZNF234, ZNF235, ZNF250, ZNF256, ZNF264, ZNF267, ZNF268, ZNF273, ZNF320, ZNF334, ZNF347, ZNF354B, ZNF382, ZNF383, ZNF385C, ZNF404, ZNF416, ZNF417, ZNF418, ZNF426, ZNF43, ZNF430, ZNF431, ZNF439, ZNF44, ZNF440, ZNF443, ZNF449, ZNF45, ZNF461, ZNF462, ZNF468, ZNF473, ZNF484, ZNF485, ZNF490, ZNF500, ZNF501, ZNF518A, ZNF526, ZNF527, ZNF543, ZNF547, ZNF548, ZNF550, ZNF555, ZNF557, ZNF559-ZNF177, ZNF565, ZNF566, ZNF582, ZNF594, ZNF596, ZNF597, ZNF606, ZNF614, ZNF615, ZNF616, ZNF618, ZNF620, ZNF625, ZNF628, ZNF649, ZNF652, ZNF658, ZNF669, ZNF670, ZNF674, ZNF681, ZNF700, ZNF713, ZNF718, ZNF737, ZNF749, ZNF75D, ZNF763, ZNF772, ZNF773, ZNF778, ZNF782, ZNF785, ZNF789, ZNF799, ZNF8, ZNF800, ZNF808, ZNF814, ZNF829, ZNF836, ZNF841, ZNF843, ZNF85, ZNF860, ZNRF2, ZSCAN1, ZSCAN30, ZSCAN31, ZSCAN5A, ZSWIM3, ZSWIM4, ZSWIM5
Column: gb-2014-15-3-r49-S10.xlsx-lev2-Gene
Caption: at a higher level of resolution, all of the expressed genes were divided into **10**  Additional file 10: Table S4hmC, mC, and modC levels on each strand of all individual genes  Click here for file

Paper: PMC4053808 (part 1 of 5)
